Paper: PMC5752545
Gene lists read by software from the paper's tables and supplementary files (Rummagene). Names were converted to human gene symbols, whatever the organism studied; row order is not kept.

Column: oncotarget-08-109596-s003.docx-0-NAME
Caption: analysis. 162 genes with statistically significant expression changes, either increased or decreased, were identified (**Supplementary Data 2**)
Genes (145): ABCD4, ABCF3, ADGRF5, ANKRD22, ANO4, ANXA7, ASPHD2, ASS1, ATP2B4, ATXN1, BNIP1, BRPF1, BSN, C11orf16, CCBE1, CCDC174, CDH12, CHODL, CLCA4, COG2, CTTN, CYP4Z1, DHRS3, DHX16, DLG5, DNAJC22, DNAL4, DOCK10, DPH2, E2F2, EBF3, EIF2AK4, EMP3, EPHA5, ETV4, FAM117A, FBXO34, FEZ1, GALNT18, GBP6, GK2, GLRX, GLS2, GLT8D2, GPATCH3, GRM4, GYPE, H1-0, HK3, HOXA11, IER5, INPP5E, ITGA4, JUP, KCNH6, KRTCAP3, LAMB2, LENEP, LOXL3, LRP1B, MAP4, MDC1, MEP1B, METTL6, MICU2, MPPED2, MTA1, MYBPC2, NDFIP2, NEK7, NETO1, NKIRAS1, NMNAT2, NMU, NOVA1, OR5B2, PCDHB8, PLOD3, POMGNT2, PPEF1, PPP1R1B, PRAMEF10, PRRG4, PRSS37, PSPH, PTPRD, RAB38, RAF1, RASSF1, RBM15B, RFK, RSPH1, RTN4IP1, S100G, SALL2, SALL3, SBK1, SELENOK, SESN1, SETD2, SGPL1, SLC17A6, SLC18A2, SLC25A20, SLC25A5, SLC45A3, SLN, SMPDL3A, SMUG1, SNAPC5, SPHK2, SPRR2G, ST8SIA1, STAMBPL1, SULT1E1, SULT4A1, SUPT3H, SYNGR4, SYTL4, TADA3, TASL, TATDN2, TCEA3, TFE3, TGIF2LY, TJP2, TMUB2, TNK2, TNNT1, TPP1, TRIB2, TUB, TUSC3, USP4, VEGFA, WDR25, WDR82, YWHAB, ZFPL1, ZFYVE1, ZMAT4, ZMIZ2, ZNF221, ZNF521, ZNF787

Column: oncotarget-08-109596.nxml--Primers
Caption: in BioRad cfx96 real-time PCR detection system. The primers used are listed in Table **1**  The primersTRIB2CEBPAABCG2ALDH1A1THY1 (CD90)kit (CD117)PROM1 (CD133)PLAUR (CD78)CD47GAPDH
Genes (6): ABCG2, ALDH1A1, CD47, CEBPA, GAPDH, TRIB2
